Gene lists read by software from the paper's tables and supplementary files (Rummagene). Names were converted to human gene symbols, whatever the organism studied; row order is not kept.

Genes (199): ACE2 ACLY ACTR3 AKAP8L AP3B1 APP ARPC4 ATAD3A ATAD3B ATP1A1 ATP2A2 ATP5F1A ATP5F1B BAG5 BAG6 BCAS2 BRD2 BRD4 BSG C1QBP CALM3 CAPZA1 CAPZA2 CAPZB CCNB1 CCT3 CCT4 CCT5 CCT6A CD209 CEP170 CHMP2A CLEC4M COLGALT1 COPA COPB1 COPG2 CORO1C CRKL CSDE1 CSNK2A1 CSNK2B CWC27 DCAF7 DCTN2 DCTPP1 DDX20 DEFA5 DIMT1 DLD DNAJA1 DNAJC7 DOCK7 DPH5 DSP EDC4 EIF3B EIF3E EIF4E2 EIF4H ELOB ELOC EMD EXOSC2 FAF2 FASN FBLN5 FBN1 FBN2 FKBP15 FLNC FURIN GALK1 GALNT14 GAPDH GEMIN4 GIGYF2 GLA GNAS GOLGA7 GPX1 GTF2F2 GTPBP4 HACD3 HADHA HNRNPUL1 HSPA1A HSPA4 HSPA4L HSPA9 IMMT IMPDH2 KHSRP KIF5B LARP4B LDHB MARK1 MARK2 MARK3 MAT2B MCM3 MIB1 MRPS22 MRPS27 MTARC1 MTCH1 MTHFD1 MUC13 MYCBP2 MYL12A MYL6 MYO1B MYO6 NAT10 NEK9 NEMF NHERF1 NKRF NPEPPS NUP214 NUP54 NUP58 NUP62 NUP88 NUP98 PABPC1 PCBP1 PCBP2 PEG10 PFKFB3 PKP2 PLS3 POLA1 POLA2 POLRMT POR PPP1CB PPP6R3 PRIM1 PRIM2 PRPF3 PSMA4 PSMC2 PSMC5 PSMD1 PSMD2 PTBP1 PTBP2 PTEN PUF60 RACK1 RAE1 RAP1GDS1 RBBP7 RBM28 RCN2 RFC1 RFC3 RPS10 RPS18 RPS5 RPSA RSL1D1 SEC16A SERBP1 SETD2 SIRT5 SLC25A1 SLC25A12 SLC25A22 SLC25A3 SLC27A2 SLC44A2 SMC2 SMC4 SNRNP70 SPART SRPK2 STAT6 TAX1BP1 TCP1 TECR TMEM33 TMOD3 TOMM70 TRMT1 UBA1 UBC UPF1 WASHC4 WDR6 XPO1 XPOT YTHDF2 YWHAQ ZC3H18 ZDHHC5 ZNF250 ZNF503
Column: 41419_2021_3881_MOESM7_ESM.xlsx-S-Table1-Id; 41419_2021_3881_MOESM7_ESM.xlsx-S-Table1-Label
Caption: proteins seem to be distributed (Fig. 2). In fact, N and some non-structural proteins (nsp**1**)  supplementary_table_1

Paper: PMC8357963
